Paper: PMC12719071
Gene lists read by software from the paper's tables and supplementary files (Rummagene). Names were converted to human gene symbols, whatever the organism studied; row order is not kept.

Column: mmc2.xlsx-Sheet1-Supplemental_Table_S2_List_of_differentially_expressed_genes_between_samples_before_and_after_standard_radiochemotherapy_treatment
Genes (31): ACVR1C, ALDOC, APLNR, CCL19, CCL4, CD86, CDH5, CDK6, CENPF, COL4A5, COL6A3, COXFA4L2, CXCL2, DEPTOR, FCGR2B, FPR1, HDAC11, IFI6, IFIT1, JAG1, KDR, MKI67, MMP9, MYCT1, OAS2, PLA2G2A, RASGRF1, ROR2, RSAD2, THBS1, TNF

Column: mmc3.xlsx-Sheet1-Supplemental_Table_S3_List_of_differentially_expressed_genes_between_response_and_non-response_in_recurrent_glioblastoma_with_apatinib_treatment
Genes (40): ANGPTL4, ANLN, CCL14, CD40LG, CD58, CD7, CPA3, CSF2, CSF3, CXCL2, CXCR3, FCAR, GLUL, HELLS, HLA-DRB5, ICAM5, IFI27, IFIT2, JAG2, LAMA1, LILRA3, LILRA5, LTBP1, MAGEA1, MAGEA12, MAGEA4, MAGEC2, MSH2, NRAS, PARP9, PRKX, RICTOR, SH2D1A, SREBF1, TNFRSF10D, TNFRSF18, TNFRSF4, TNFRSF8, TWIST2, UBE2C
